Paper: PMC6177288
Source: Rummagene, which extracts columns of genes from supplementary tables. Genes are given as human symbols even where the study used another organism, and not in the table's order.

Column: v1.xml-Table_1-Gene_Symbol
Genes (13): ADIPOQ, APOA4, APOC4, AZGP1, BTD, C3, C4A, CLU, KNG1, LUM, SERPINA6, SERPINF2, TTR
